Paper: PMC11356138
Gene lists read by software from the paper's tables and supplementary files (Rummagene). Names were converted to human gene symbols, whatever the organism studied; row order is not kept.

Column: medicina-60-01271.nxml-Table_5-Gene
Genes (5): AGBL1 ATP11A DMD ENPEP TRPM4

Column: medicina-60-01271.nxml-Table_6-Gene
Genes (6): AGBL1 ATP11A DMD ENPEP SOWAHC TRPM4
